Paper: PMC12465895 (part 4 of 4)
Source: Rummagene, which extracts columns of genes from supplementary tables. Genes are given as human symbols even where the study used another organism, and not in the table's order.

Column: 40659_2025_641_MOESM5_ESM.xlsx-S17_TG_Set_3_Up_3-Unnamed_3
Genes (1386): ABCC6, ABCE1, ABCF2, ABHD2, ABI2, ABL2, ACKR5, ACOX1, ACSL6, ACTC1, ACTR2, ACTR3B, ACVR2A, ADAM9, ADK, ADO, ADORA3, ADPRHL1, ADRA2B, AFDN, AFF4, AGO1, AGO2, AGO4, AGPAT5, AGTRAP, AHNAK2, AIFM1, AIFM2, AIG1, AKAP11, AKIRIN1, AKR1B10, AKT3, ALDH3B1, ALDH5A1, ALG9, AMER1, AMMECR1L, AMOT, AMOTL1, AMOTL2, ANAPC13, ANKFY1, ANKMY1, ANKRA2, ANKRD13B, ANKRD18A, ANKRD36, ANKRD65, AP2B1, AP2M1, AP3M1, AP4S1, AP5S1, AP5Z1, APLN, APLP2, APP, APRT, ARCN1, ARF1, ARF3, ARFGAP3, ARHGAP12, ARHGAP32, ARHGAP44, ARHGDIA, ARHGEF12, ARHGEF6, ARHGEF7, ARID2, ARID3A, ARIH1, ARMC12, ARPP19, ARSL, ASB16, ASCC1, ASGR2, ASH1L, ASXL1, ATAD5, ATG14, ATG9A, ATM, ATOSA, ATP13A3, ATP2A2, ATP2B1, ATP5MC3, ATP6V0E1, ATP6V1C1, ATP9A, ATXN7L3B, AURKAIP1, AVL9, AXIN2, AZIN1, B3GNT2, B3GNT5, B4GALT1, B4GALT5, BAG4, BAHD1, BAMBI, BAX, BAZ2A, BBS5, BCAS4, BCCIP, BCL11B, BCL2, BCL2L12, BCL7A, BCL9, BECN1, BEX2, BHLHE40, BIRC5, BLMH, BLOC1S4, BLTP3A, BRAT1, BSG, BSPRY, BTAF1, BTBD1, BTBD7, BTG2, BTN3A2, BTN3A3, BTRC, BZW1, C11orf24, C18orf32, C1QBP, C1orf21, C1orf226, C2CD4B, C2orf42, C5orf15, C8orf76, CA8, CACNA1A, CACUL1, CADPS2, CALCOCO2, CALHM5, CALU, CAMK2D, CAMK2G, CAMK4, CAMKV, CAMSAP1, CAND1, CANX, CAPZA1, CAPZA2, CARD10, CARM1, CASK, CASKIN1, CASP3, CBFA2T3, CBX2, CBX3, CBX4, CBX6, CBY1, CCDC117, CCDC152, CCDC71L, CCDC80, CCDC83, CCDC88C, CCN2, CCND1, CCND2, CCND3, CCNE1, CCNE2, CCNF, CCNT1, CCNT2, CD180, CD200, CD274, CD2AP, CD44, CDADC1, CDC25A, CDC27, CDC37L1, CDC42, CDC42SE2, CDC7, CDCA4, CDCA8, CDK1, CDK17, CDK2, CDK4, CDK6, CDPF1, CDS2, CDV3, CELF1, CELSR3, CEP152, CEP350, CEP55, CEP89, CFDP1, CFL2, CHAC1, CHD1, CHEK1, CHIC1, CHMP4A, CHMP7, CHPF, CHST15, CKAP4, CKAP5, CLCC1, CLCN6, CLEC2D, CLIC5, CLSPN, CLU, CLUH, CMKLR1, CMTM4, CMTM6, CNKSR3, CNOT6, COIL, COLGALT1, COP1, CPEB2, CPEB3, CPEB4, CPNE1, CPOX, CPSF7, CREBL2, CREBRF, CREG1, CREM, CRIM1, CRK, CRKL, CRY2, CSDE1, CSF1, CSNK1E, CSNK1G1, CTDSPL, CTNNB1, CTSC, CUL2, CUL3, CXCL11, CYB561A3, CYBA, CYCS, CYLD, CYP26B1, CYP51A1, DARS2, DBF4, DCAF17, DCTN4, DCTN5, DCUN1D1, DDA1, DDAH1, DDB1, DDI2, DDIT4, DDOST, DDR2, DDX3X, DDX3Y, DDX5, DECR1, DENND6A, DENR, DHCR24, DHFR, DHX30, DHX37, DHX40, DHX8, DIAPH1, DICER1, DIS3, DLGAP3, DLL4, DMPK, DMRT2, DMTF1, DNAAF3, DNAJA1, DNAJB13, DNAJB14, DNAJC10, DNAJC5, DNAJC9, DNMT1, DNPEP, DOCK11, DPP8, DPY19L3, DPYSL2, DPYSL5, DSG2, DYNLL1, DYNLL2, DYNLT3, DYRK3, E2F3, E2F7, ECHS1, ECT2, EDC3, EDC4, EED, EEF1A1, EFNB2, EFTUD2, EIF1AX, EIF2AK2, EIF2B2, EIF2S1, EIF2S3, EIF3I, EIF4A1, EIF5B, ELAVL3, ELK4, ELOVL4, ELOVL5, EMC7, EML4, EN2, ENPP4, ENTPD1, ENTPD6, ENTPD7, ENTREP3, EP300, EPB41, EPCIP, EPG5, EPHB2, EPM2AIP1, EPRS1, ERCC1, EREG, ERI1, ERLIN1, ERLIN2, ESM1, ESYT1, ETFRF1, ETNK1, ETS1, ETV3, EXT1, EZH1, EZH2, FADD, FAM13B, FAM229B, FAM81B, FAM8A1, FAM91A1, FANCC, FANCF, FANCL, FASN, FASTKD4, FAXC, FBXL18, FBXL20, FBXO44, FBXO45, FBXW7, FCF1, FEM1B, FGF13, FGF5, FGFR1OP2, FGFR4, FKBP1A, FLCN, FLOT2, FOXA1, FOXG1, FOXK1, FOXN2, FOXO1, FOXO3, FRAT2, FRS2, FRYL, FUCA1, FURIN, FUT2, FYCO1, FYRD1, FYTTD1, FZD6, FZD9, FZR1, GABARAP, GABARAPL1, GABPA, GALNT1, GAN, GANAB, GAPVD1, GARIN1A, GARS1, GATAD2A, GATAD2B, GATD3, GCLC, GCSAM, GDI2, GGA3, GIGYF1, GLCE, GLP2R, GNA13, GNAI2, GNAL, GNAS, GNAT1, GNB1, GNG12, GNL3L, GOLGA1, GOLGA8B, GOLM2, GOSR1, GPAT4, GPATCH8, GPR180, GPR27, GPR75-ASB3, GPRC5A, GRAMD2B, GRB2, GRIN2B, GSK3B, GSTCD, GTF2E2, GTF3C3, GXYLT1, GZF1, H2BC21, H3C15, H6PD, HABP4, HAPSTR1, HAS2, HAUS3, HCFC2, HDAC4, HDGF, HEBP2, HERC4, HEYL, HHIPL1, HIC2, HIGD1A, HMBOX1, HMG20A, HMGA1, HMGN2, HMGXB4, HNF1A, HNRNPA1, HNRNPA1L2, HNRNPA2B1, HNRNPC, HNRNPDL, HNRNPH3, HNRNPK, HNRNPM, HNRNPU, HOXA10, HOXA3, HOXC8, HPRT1, HSD3B7, HSP90AA1, HSP90AB1, HSPA1B, HSPA4, HSPA4L, HSPA8, HSPE1-MOB4, HSPH1, HTR7, HUS1, HYOU1, IDH1, IER2, IER5, IFIH1, IFNAR2, IFNE, IFNG, IFNGR2, IFT38, IFT74, IKZF2, IKZF4, IL11, IL1A, IL21R, ILF3, ILRUN, INSR, IP6K3, IPO9, IPPK, IQCB1, IRAK1BP1, IREB2, IRF4, ITGA2, ITGA4, ITGA6, ITGB3, ITPR1, IVNS1ABP, JADE2, JADE3, JAK1, JARID2, JDP2, JOSD1, JPT2, JUP, KANK1, KATNAL1, KBTBD6, KCNH8, KCTD3, KCTD5, KDM3A, KDR, KIF11, KIF20B, KIF23, KIF3B, KIF5B, KIFC1, KLC3, KLF10, KLF2, KLHDC10, KLHL15, KLHL21, KLHL40, KLHL42, KMT2C, KMT2D, KPNA1, KPNA3, KPNA6, KRABD4, KREMEN1, KRT33B, L2HGDH, LACTB2, LAMC1, LAMP2, LANCL1, LARP1, LCLAT1, LCOR, LDLR, LHFPL2, LIF, LIFR, LIMA1, LIN28B, LIN7C, LIN9, LITAF, LLPH, LMBR1L, LONP1, LPCAT1, LRIF1, LRIG2, LRPPRC, LRRC15, LRRC3C, LRRC41, LRRC57, LRRC8B, LRRC8D, LRRFIP2, LSM11, LSM14A, LTAP1, LTBP3, LUC7L3, LURAP1L, LUZP1, LYPLAL1, LYRM2, LZTR1, MAFK, MAP2K1, MAP2K3, MAP2K4, MAP3K7, MAP4K2, MAPK1, MAPK8, MAPKAPK2, MARCHF4, MARCHF6, MARCKS, MARCKSL1, MARK4, MAST3, MATCAP2, MATR3, MBD4, MBD6, MCFD2, MCL1, MCPH1, MDH1, MEAK7, MED11, MED13, MED14, MED18, MED23, MED29, MESD, METTL18, MFAP3, MFN2, MGLL, MGST3, MIA3, MIB1, MIER3, MIGA1, MINK1, MIS18A, MKRN3, MKX, MLLT6, MLXIP, MMP9, MOB4, MOGAT1, MOGAT2, MPHOSPH9, MRO, MRPL38, MRPL40, MRPS11, MRPS12, MRPS16, MRPS27, MSANTD4, MT-ND6, MTA1, MTCH2, MTDH, MTF2, MTFR1L, MTHFR, MTMR3, MTMR4, MTMR6, MTPAP, MTR, MTSS1, MUC17, MXI1, MYBL2, MYC, MYCBP2, MYLIP, MYLK3, MYO1F, MYO5A, MZT1, N4BP1, N4BP2, NAA25, NAA30, NAB1, NACC2, NAGS, NAP1L1, NAPG, NCKAP1, NCOA3, NCOR2, NDEL1, NDFIP1, NDUFA12, NEDD4, NEDD9, NEGR1, NEK8, NFAT5, NFE2L1, NFYA, NFYB, NLE1, NLRP2B, NNT, NOL4L, NOTCH1, NOTCH2, NOTCH2NLC, NPM1, NR2C2, NR2F2, NR6A1, NRBP1, NRIP1, NSMCE3, NUCKS1, NUDT11, NUDT9, NUFIP2, NUP160, NUP210, NUP214, NUP50, OCRL, ODF2L, OGA, OGT, OIP5, OPHN1, ORC4, ORC6, OSBPL3, OSCAR, OTP, OTUB1, OTUD4, OTUD7A, PABIR2, PAFAH1B1, PAFAH1B2, PAG1, PAGR1, PALM2AKAP2, PANK1, PARVG, PATJ, PAWR, PBRM1, PCDH10, PCGF5, PCMT1, PCMTD2, PCYT1A, PDCD1, PDCD10, PDCD4, PDE4D, PDIA6, PDIK1L, PDZD8, PEBP4, PEDS1, PEDS1-UBE2V1, PEG10, PER2, PEX12, PEX13, PFN1, PGGT1B, PGM3, PGPEP1, PHAF1, PHC3, PHF12, PHF13, PHF19, PHGDH, PHKA1, PHLDA1, PHLDB3, PHLPP2, PHTF2, PHYHIP, PI4K2B, PIAS2, PICALM, PIGR, PIGU, PIK3C2B, PIK3R1, PIK3R2, PIP4P1, PKM, PKN1, PKN2, PLAG1, PLAGL2, PLCB1, PLEKHA1, PLEKHB2, PLEKHM3, PLEKHO2, PLPBP, PLPP3, PLRG1, PLSCR1, PLSCR4, PLXDC1, PLXNA1, PNISR, PNKD, PNMA1, PNMA3, PNPLA6, PNPO, PNRC2, POLDIP3, POLE4, POLK, POLL, POLR1B, POLR2E, POLR3E, POLR3G, POM121, POM121C, POU2AF1, POU2F1, PPARGC1B, PPIG, PPIL1, PPIL2, PPIP5K2, PPM1A, PPM1D, PPM1H, PPP1CB, PPP1CC, PPP1R11, PPP1R12A, PPP1R12C, PPP1R15B, PPP1R2, PPP2R1B, PPP2R5C, PPP3CB, PPP3R1, PPP3R2, PPP6C, PPP6R3, PPT1, PPTC7, PRCP, PRDM1, PRDM4, PRDX3, PREPL, PRICKLE2, PRKAA1, PRKAB1, PRKAB2, PRKAR1A, PRKAR2A, PRKCD, PRMT2IP, PRPF8, PRPS1L1, PRRC2C, PRSS21, PSAT1, PSKH1, PSMB5, PSMC1, PSMD7, PTAFR, PTAR1, PTBP1, PTBP3, PTCHD1, PTCHD3, PTEN, PTP4A1, PTPRD, PTPRJ, PURA, PURB, PWWP2A, PXDN, PXMP2, PXMP4, QRFPR, QRICH1, QSOX1, RAB10, RAB11FIP2, RAB15, RAB18, RAB1A, RAB1B, RAB21, RAB23, RAB3IP, RAB40B, RAB5IF, RACGAP1, RAD23B, RALGAPB, RAMAC, RANBP10, RAP1B, RAP2C, RAPGEF6, RAPGEFL1, RAPH1, RARB, RASAL2, RASEF, RASGRP3, RASSF2, RASSF3, RBBP6, RBM14-RBM4, RBM27, RBM3, RBM41, RBPJ, RCAN3, RCOR1, RECK, REL, RELT, RESF1, RETREG3, REV3L, REXO1, REXO2, RFK, RFX6, RHOV, RIMS3, RIPOR2, RLIM, RNASE1, RNASE7, RNASEH1, RNF103-CHMP3, RNF122, RNF135, RNF138, RNF149, RNF168, RNF220, RNF34, RNF38, RNMT, RNPS1, ROCK2, RPL14, RPL27A, RPL32, RPL36, RPL39, RPLP0, RPRD1B, RPRD2, RPS27A, RPS3, RPS3A, RPS5, RPS6, RPS6KA3, RPS6KB1, RPTN, RRM2, RTN4, RUBCN, RUBCNL, RUNDC3B, RUNX1T1, RUNX2, RUSF1, S100PBP, S1PR1, SACS, SAE1, SALL1, SAMTOR, SBF1, SBK1, SBNO1, SCAMP4, SCAMP5, SCCPDH, SCD5, SCMH1, SCML2, SCN11A, SCN9A, SDE2, SDF2L1, SEC24A, SEC61A1, SEC61A2, SELENOI, SEM1, SEMA6A, SENP3, SEPTIN2, SERBP1, SERPINC1, SERPINE1, SESTD1, SETD1B, SETD3, SETD5, SF3B3, SFI1, SFT2D1, SFXN1, SH3BP4, SH3GL1, SH3PXD2A, SH3TC2, SHOC2, SHROOM3, SIAH2, SIDT2, SIK1, SIKE1, SIRT4, SIX4, SKI, SKIDA1, SLC1A5, SLC25A12, SLC25A22, SLC25A29, SLC25A38, SLC25A42, SLC25A44, SLC29A1, SLC2A3, SLC35C1, SLC35E2B, SLC35E4, SLC35G2, SLC38A7, SLC39A1, SLC39A14, SLC39A9, SLC4A7, SLC7A5, SLC9A1, SLC9A7, SLC9D1, SLCO1B3, SLCO3A1, SLFN5, SMAD2, SMAD3, SMAD7, SMARCE1, SMDT1, SMIM44, SMUG1, SMURF1, SNAI1, SNAI2, SNAPC4, SNCG, SNRNP40, SNRPB2, SNTB2, SNX11, SNX16, SNX2, SOBP, SOCS1, SOCS3, SOCS5, SOWAHC, SOX12, SOX4, SP4, SPAG16, SPRED1, SPTLC1, SRCIN1, SREBF1, SREK1, SRPK1, SRPRA, SRPRB, SRSF1, SRSF7, SSRP1, SSU72, ST3GAL5, STARD5, STARD7, STAU1, STK38, STK4, STRADB, STRIP1, STRN, STT3B, STX12, STX16, STX17, STXBP1, STXBP3, SUN1, SUN2, SUPT16H, SUPT3H, SUZ12, SVOP, SYAP1, SYNGAP1, SYNJ1, SYNJ2BP, SYNRG, SYPL1, SZRD1, TAB2, TADA2B, TAF13, TANGO6, TANK, TAOK1, TARBP2, TARDBP, TASP1, TBC1D10B, TBC1D14, TBC1D20, TBC1D24, TBCCD1, TBL1XR1, TBPL1, TBR1, TCAF2, TCF7L1, TCP1, TEAD1, TECPR2, TEF, TENT4B, TERF2, TET3, TFAP2A, TFB1M, TFDP1, TGFA, TGFB1, TGFBR3, TGIF2, TGOLN2, THAP6, THOC2, THRA, THRAP3, TIMM13, TIMM8A, TKTL1, TLE4, TLK1, TLL1, TM4SF1, TM7SF3, TM9SF2, TM9SF3, TMC7, TMED2, TMEM100, TMEM109, TMEM119, TMEM120B, TMEM135, TMEM138, TMEM161B, TMEM245, TMEM43, TMEM50A, TMEM63B, TMEM69, TMEM92, TNFRSF10B, TNFSF9, TNPO3, TNRC6A, TNRC6B, TOB2, TOMM5, TOX4, TP53, TPD52, TPM2, TPM3, TPRG1L, TRA2A, TRA2B, TRAF3IP2, TRAK1, TRAM1, TRAPPC1, TRAPPC10, TRAPPC14, TRAPPC3L, TRAPPC8, TRIM14, TRIM23, TRIM29, TRIM35, TRIM72, TRMT9B, TRNP1, TRPM3, TRUB2, TSC22D2, TSPAN11, TSPAN3, TSPYL1, TTC1, TTC19, TTF2, TTLL10, TUBB2A, TUBB4A, TWF1, TXLNA, TXNDC5, TXNIP, TXNRD3, U2SURP, UACA, UBASH3A, UBE2D2, UBE2D3, UBE2H, UBE2I, UBE2NL, UBE2Q1, UBE2Q2, UBE2V1, UBE3B, UBE3C, UBE4A, UBN1, UBN2, UBR3, UBXN1, UBXN4, UGT2B4, ULK2, UQCRC1, URB2, USH1G, USP15, USP3, USP37, USP42, USP48, USP53, UTP15, UVSSA, UXT, VAPA, VASH1, VAV2, VCF1, VCL, VDAC2, VEGFA, VIM, VIPR1, VOPP1, VPS13A, VPS26C, VPS33A, VPS33B, VPS35, VPS41, VPS4A, VSIR, WAC, WDFY2, WDR13, WDR5, WDR82, WEE1, WIPI2, WNK3, WNT7B, WT1, XKR7, XKR9, XPO1, XPR1, XTBD1, YIPF6, YRDC, YTHDC1, YTHDC2, YWHAH, YWHAQ, ZBTB10, ZBTB16, ZBTB33, ZBTB34, ZBTB39, ZBTB5, ZC2HC1C, ZC3H12C, ZCCHC14, ZCCHC24, ZCCHC3, ZCRB1, ZDHHC16, ZDHHC20, ZEB2, ZFAND5, ZFHX4, ZFP28, ZFP36L1, ZMAT3, ZMPSTE24, ZMYND8, ZNF146, ZNF200, ZNF217, ZNF264, ZNF267, ZNF275, ZNF284, ZNF367, ZNF391, ZNF449, ZNF460, ZNF506, ZNF507, ZNF543, ZNF582, ZNF585B, ZNF620, ZNF622, ZNF668, ZNF682, ZNF687, ZNF691, ZNF704, ZNF780B, ZNF829, ZNF844, ZNF878, ZNF91, ZNRF1, ZNRF2, ZNRF3, ZSCAN29, ZXDB

Column: 40659_2025_641_MOESM5_ESM.xlsx-S17_TG_Set_3_Up_3-Unnamed_7
Genes (1393): ABCC6, ABCE1, ABCF2, ABHD2, ABI2, ABL2, ACKR5, ACOX1, ACSL6, ACTC1, ACTR2, ACTR3B, ACVR2A, ADAM9, ADK, ADO, ADORA3, ADPRHL1, ADRA2B, AFDN, AFF4, AGO1, AGO2, AGO4, AGPAT5, AGTRAP, AHNAK2, AIFM1, AIFM2, AIG1, AKAP11, AKIRIN1, AKR1B10, AKT3, ALDH3B1, ALDH5A1, ALG9, AMER1, AMMECR1L, AMOT, AMOTL1, AMOTL2, ANAPC13, ANKFY1, ANKMY1, ANKRA2, ANKRD13B, ANKRD18A, ANKRD36, ANKRD65, AP2B1, AP2M1, AP3M1, AP4S1, AP5S1, AP5Z1, APLN, APLP2, APP, APRT, ARCN1, ARF1, ARF3, ARFGAP1, ARHGAP12, ARHGAP32, ARHGAP44, ARHGDIA, ARHGEF12, ARHGEF6, ARID2, ARID3A, ARIH1, ARMC12, ARPP19, ARSL, ASB16, ASB3, ASCC1, ASGR2, ASH1L, ASXL1, ATAD5, ATG14, ATG9A, ATM, ATOSA, ATP13A3, ATP2A2, ATP2B1, ATP5MC3, ATP6V0E1, ATP6V1C1, ATP9A, ATXN7L3B, AURKAIP1, AVL9, AXIN2, AZIN1, B3GNT2, B3GNT5, B4GALT1, B4GALT5, BAG4, BAHD1, BAMBI, BAX, BAZ2A, BBS5, BCAS4, BCCIP, BCL11B, BCL2, BCL2L12, BCL7A, BCL9, BECN1, BEX1, BHLHE40, BIRC5, BLMH, BLOC1S4, BLTP3A, BRAT1, BSG, BSPRY, BTAF1, BTBD1, BTBD7, BTG2, BTN3A2, BTN3A3, BTRC, BZW1, C11orf24, C18orf32, C1QBP, C1orf21, C1orf226, C2CD4B, C2orf42, C5orf15, C8orf76, CA8, CACNA1A, CACUL1, CADPS2, CALCOCO2, CALHM5, CALU, CAMK2D, CAMK2G, CAMK4, CAMKV, CAMSAP1, CAND1, CANX, CAPZA1, CAPZA2, CARD10, CARM1, CASK, CASKIN1, CASP3, CBFA2T3, CBX2, CBX3, CBX4, CBX6, CBY1, CCDC117, CCDC152, CCDC71L, CCDC80, CCDC83, CCDC88C, CCN2, CCND1, CCND2, CCND3, CCNE1, CCNE2, CCNF, CCNT1, CCNT2, CCR4, CD180, CD200, CD274, CD2AP, CD44, CDADC1, CDC25A, CDC27, CDC37L1, CDC42, CDC42SE2, CDC7, CDCA4, CDCA8, CDH1, CDK1, CDK17, CDK2, CDK4, CDK6, CDKN1A, CDS2, CDV3, CELF1, CELSR3, CEP152, CEP350, CEP55, CEP89, CFDP1, CFL2, CHAC1, CHD1, CHEK1, CHIC1, CHMP3, CHMP4B, CHMP7, CHPF, CHST15, CKAP4, CKAP5, CLCC1, CLCN6, CLEC2D, CLIC5, CLIP4, CLSPN, CLU, CLUH, CMKLR1, CMTM4, CMTM6, CNKSR3, COIL, COLGALT1, COP1, CPEB2, CPEB3, CPEB4, CPNE1, CPOX, CPSF7, CREBL2, CREBRF, CREG1, CREM, CRIM1, CRK, CRKL, CRY2, CSDE1, CSF1, CSNK1E, CSNK1G1, CTDSPL, CTNNB1, CTSC, CUL2, CUL3, CXCL11, CYB561A3, CYBA, CYCS, CYLD, CYP26B1, CYP51A1, DARS2, DBF4, DCAF17, DCTN4, DCTN5, DCUN1D1, DDA1, DDAH1, DDB1, DDIT4, DDOST, DDX3X, DDX3Y, DDX5, DECR1, DENND6A, DENR, DHCR24, DHFR, DHX30, DHX37, DHX40, DHX8, DIAPH1, DICER1, DIS3, DLC1, DLGAP3, DLL4, DMPK, DMRT2, DMTF1, DNAAF3, DNAJA1, DNAJB13, DNAJB14, DNAJC10, DNAJC5, DNAJC9, DNMT1, DNPEP, DOCK11, DPP8, DPY19L3, DPYSL2, DPYSL5, DSG2, DYNLL2, DYNLT3, DYRK3, E2F3, E2F7, ECHS1, ECT2, EDC3, EDC4, EED, EEF1A1, EFNB2, EFTUD2, EIF1AX, EIF2A, EIF2AK2, EIF2B2, EIF2S1, EIF2S3, EIF3I, EIF4A1, EIF5B, ELAVL3, ELK1, ELK4, ELOVL4, ELOVL5, EMC7, EML4, EN2, ENPP4, ENTPD1, ENTPD6, ENTPD7, ENTREP3, EP300, EPB41, EPCIP, EPG5, EPHB2, EPM2AIP1, ERCC1, EREG, ERI1, ERLIN1, ERLIN2, ESM1, ESYT1, ETFRF1, ETNK1, ETS1, ETV3, EXT1, EZH1, EZH2, F2, FADD, FAM13B, FAM229B, FAM81B, FAM8A1, FAM91A1, FANCC, FANCF, FANCL, FASN, FASTKD4, FAXC, FBXL18, FBXL20, FBXO30, FBXO44, FBXO45, FCF1, FEM1B, FGF2, FGF5, FGFR1OP2, FGFR4, FKBP1A, FLCN, FLOT2, FOXA1, FOXG1, FOXK1, FOXN2, FOXO1, FOXO3, FRAT2, FRS2, FRYL, FUCA1, FURIN, FUT2, FYCO1, FYRD1, FYTTD1, FZD6, FZD9, GAB1, GABARAP, GABARAPL1, GABPA, GALNT1, GAN, GANAB, GAPVD1, GARIN1A, GATAD2A, GATAD2B, GATD3, GCLC, GCSAM, GDI2, GGA3, GIGYF1, GLCE, GLP2R, GNA13, GNAI2, GNAL, GNAS, GNAT1, GNB1, GNG12, GNL3L, GOLGA1, GOLGA8B, GOLM2, GOSR1, GPAT4, GPATCH8, GPR180, GPR27, GPR75-ASB3, GPRC5A, GRAMD2B, GRB2, GRIN2B, GSG1, GSK3B, GSTCD, GTF2E2, GTF3C3, GXYLT1, GZF1, H2BC21, H3C15, H6PD, HABP4, HAPSTR1, HAS2, HAUS3, HCFC2, HDAC4, HDGF, HEBP2, HERC4, HEYL, HHIPL1, HIC2, HIGD1A, HMBOX1, HMG20A, HMGA1, HMGN2, HMGXB4, HNF1A, HNRNPA1, HNRNPA1L2, HNRNPA2B1, HNRNPC, HNRNPDL, HNRNPH3, HNRNPK, HNRNPM, HNRNPU, HOXA10, HOXA3, HOXC8, HPRT1, HSD3B7, HSP90AA1, HSP90AB1, HSPA1B, HSPA4, HSPA4L, HSPA8, HSPE1-MOB4, HSPH1, HTR7, HUS1, HYOU1, IDH1, IER2, IER5, IFIH1, IFNAR2, IFNE, IFNG, IFNGR2, IFT38, IFT74, IKZF2, IKZF4, IL11, IL1A, IL21R, ILF3, ILRUN, INPP5F, INSR, IP6K3, IPO9, IPPK, IQCB1, IRAK1BP1, IREB2, IRF4, ITGA2, ITGA4, ITGA6, ITGB3, ITPR1, IVNS1ABP, JADE2, JADE3, JAK1, JARID2, JDP2, JOSD1, JPT2, JUP, KANK1, KATNAL1, KBTBD6, KCTD3, KCTD5, KDM3A, KDR, KIF11, KIF23, KIF3B, KIF5B, KIFC1, KLC2, KLF10, KLF2, KLHDC10, KLHL15, KLHL21, KLHL40, KLHL42, KMT2C, KMT2D, KPNA1, KPNA3, KPNA6, KRABD4, KREMEN1, KRT33B, L2HGDH, LACTB2, LAMC1, LAMP2, LANCL1, LARP1, LCLAT1, LCOR, LCP1, LDLR, LHFPL2, LIF, LIFR, LIMA1, LIN28B, LIN7C, LIN9, LITAF, LLPH, LMBR1L, LPCAT1, LRIF1, LRIG2, LRPPRC, LRRC15, LRRC3C, LRRC41, LRRC57, LRRC8B, LRRC8D, LRRFIP2, LSM11, LSM14A, LTAP1, LTBP2, LUC7L3, LURAP1L, LUZP1, LYPLAL1, LYRM2, LZTR1, MAFK, MAP2K1, MAP2K3, MAP2K4, MAP3K7, MAP4K2, MAPK1, MAPK8, MAPKAPK2, MARCHF4, MARCHF6, MARCKS, MARCKSL1, MARK4, MAST3, MATCAP2, MATR3, MBD4, MBD6, MCFD2, MCL1, MCPH1, MDH1, MEAK7, MED1, MED11, MED13, MED14, MED18, MED23, MED29, MESD, METTL18, MFAP3, MFN2, MGAT2, MGLL, MGST3, MIA3, MIB1, MIER3, MIGA1, MINK1, MIS18A, MKRN3, MKX, MLLT6, MLXIP, MMP9, MOB4, MOGAT1, MPHOSPH9, MPP1, MRO, MRPL38, MRPL40, MRPS11, MRPS16, MRPS27, MSANTD4, MSL1, MT-ND6, MTA1, MTCH2, MTDH, MTF2, MTFR1L, MTHFR, MTMR3, MTMR4, MTMR6, MTPAP, MTR, MTSS1, MTTP, MUC17, MXI1, MYBL2, MYC, MYCBP2, MYLIP, MYLK3, MYO1F, MYO5A, MZT1, N4BP1, N4BP2, NAA25, NAA30, NAB1, NACC2, NAGS, NAP1L1, NAPG, NCKAP1, NCOA3, NCOR2, NDEL1, NDFIP1, NDUFA12, NEDD4, NEDD9, NEGR1, NEK8, NFAT5, NFE2L1, NFIC, NFYA, NFYB, NLE1, NNT, NOL4L, NOTCH1, NOTCH2, NPM1, NR2C2, NR2F2, NR6A1, NRBP1, NRIP1, NSMCE3, NUCKS1, NUDT11, NUDT9, NUFIP2, NUP160, NUP210, NUP214, NUP50, OCRL, ODF2L, OGA, OGT, OIP5, OPHN1, ORC4, ORC6, OSBPL3, OSCAR, OTP, OTUB1, OTUD4, OTUD7A, PABIR2, PAFAH1B1, PAFAH1B2, PAG1, PAGR1, PAK1, PAK2, PAK3, PALM2AKAP2, PAM, PANK1, PARVG, PATJ, PAWR, PBRM1, PCDH10, PCGF5, PCMT1, PCMTD2, PCYT1A, PDCD1, PDCD10, PDCD4, PDE4D, PDIA6, PDIK1L, PDZD8, PEBP4, PEDS1, PEDS1-UBE2V1, PEG10, PER2, PEX12, PEX13, PFN1, PGD, PGGT1B, PGM3, PGPEP1, PHAF1, PHC3, PHF12, PHF13, PHF19, PHKA1, PHLDA1, PHLDB3, PHLPP2, PHTF2, PHYHIP, PI4K2B, PIAS2, PICALM, PIGR, PIK3C2B, PIK3R1, PIK3R2, PIM1, PIP4P1, PISD, PKM, PLAG1, PLAGL2, PLCB1, PLEKHA1, PLEKHB2, PLEKHM3, PLEKHO2, PLPBP, PLPP3, PLRG1, PLSCR1, PLSCR4, PLXDC1, PLXNA1, PNISR, PNKD, PNMA1, PNMA3, PNPLA6, PNPO, PNRC2, POLDIP3, POLE4, POLL, POLQ, POLR2E, POLR3E, POLR3G, POM121, POM121C, POP4, POU2AF1, POU2F1, PPARGC1B, PPIG, PPIL1, PPIL2, PPIP5K2, PPM1A, PPM1D, PPM1H, PPP1CB, PPP1CC, PPP1R11, PPP1R12A, PPP1R12C, PPP1R15B, PPP1R2, PPP2R1B, PPP2R5C, PPP3CB, PPP3R1, PPP3R2, PPP6C, PPP6R3, PPT1, PPTC7, PRCP, PRDM1, PRDM4, PRDX3, PREPL, PRICKLE2, PRKAA1, PRKAB1, PRKAB2, PRKAR1A, PRKAR2A, PRKCD, PRMT2IP, PRPF8, PRPS1, PRRC2C, PRSS21, PSAT1, PSKH1, PSMB5, PSMC1, PSMD7, PTAFR, PTAR1, PTBP1, PTBP3, PTCHD1, PTCHD3, PTP4A1, PTPRD, PTPRJ, PURA, PURB, PWWP2A, PXDN, PXMP2, PXMP4, QRFPR, QRICH1, QSOX1, RAB10, RAB11FIP2, RAB15, RAB18, RAB1A, RAB1B, RAB21, RAB23, RAB3IP, RAB40B, RAB5IF, RAC1, RACGAP1, RAD23B, RAE1, RALGAPB, RAMAC, RANBP10, RAP1B, RAP2C, RAPGEF6, RAPGEFL1, RAPH1, RARB, RASA1, RASAL2, RASEF, RASGRP3, RASSF2, RASSF5, RBBP6, RBM14, RBM27, RBM3, RBM41, RBPJ, RCAN3, RCOR1, RECK, REL, RELT, RESF1, RETREG3, REV3L, REXO1, REXO2, RFK, RFX6, RHOV, RIF1, RIMS3, RIPOR2, RLIM, RNF122, RNF135, RNF138, RNF149, RNF168, RNF220, RNF34, RNF38, RNH1, RNMT, RNPS1, ROCK2, RPA2, RPL14, RPL27A, RPL32, RPL36, RPL39, RPLP0, RPRD1B, RPRD2, RPS12, RPS27A, RPS3, RPS3A, RPS5, RPS6, RPS6KA3, RPS6KB1, RPTN, RRM2, RS1, RTN4, RUBCN, RUBCNL, RUNDC3B, RUNX1T1, RUNX2, RUSF1, S100PBP, S1PR1, SACS, SAE1, SALL1, SAMTOR, SBF1, SBK1, SBNO1, SCAMP4, SCAMP5, SCCPDH, SCD5, SCMH1, SCML2, SCN11A, SCN9A, SDE2, SDF2L1, SEC24A, SEC61A1, SEC61A2, SELENOI, SEM1, SEMA6A, SENP3, SERBP1, SERPINC1, SERPINE1, SESTD1, SETD1B, SETD3, SETD5, SF3B3, SFT2D1, SFXN1, SH3BP4, SH3GL1, SH3PXD2A, SH3TC2, SHOC2, SHROOM3, SIAH2, SIDT2, SIK1, SIKE1, SIRT4, SIX4, SKI, SKIDA1, SLC1A5, SLC25A12, SLC25A22, SLC25A29, SLC25A38, SLC25A42, SLC25A44, SLC29A1, SLC2A3, SLC35C1, SLC35E2B, SLC35E4, SLC35G2, SLC38A7, SLC39A1, SLC39A14, SLC39A9, SLC4A7, SLC7A5, SLC9A1, SLC9A6, SLC9D1, SLCO1B3, SLCO3A1, SLFN5, SMAD1, SMAD2, SMAD3, SMAD7, SMARCE1, SMDT1, SMUG1, SMURF1, SNAI1, SNAI2, SNAPC4, SNCG, SNRNP40, SNRPB2, SNTB2, SNX11, SNX16, SNX2, SOBP, SOCS1, SOCS3, SOCS5, SOWAHC, SOX12, SOX4, SP4, SPAG16, SPRED1, SPTLC1, SRCIN1, SREBF1, SREK1, SRPK1, SRPRA, SRPRB, SRSF1, SRSF7, SSRP1, SSU72, ST3GAL5, STARD5, STARD7, STAU1, STK38, STK4, STRADB, STRIP1, STRN, STT3B, STX12, STX16, STX17, STXBP1, STXBP3, SUN1, SUN2, SUPT16H, SUPT3H, SUZ12, SVOP, SYAP1, SYNJ1, SYNJ2BP, SYNRG, SYPL1, SZRD1, TAB2, TADA2B, TAF13, TAF4B, TANGO6, TANK, TAOK1, TARBP2, TARDBP, TASP1, TBC1D10B, TBC1D14, TBC1D20, TBC1D24, TBCCD1, TBL1XR1, TBPL1, TBR1, TCAF2, TCF3, TCP1, TEAD1, TECPR2, TEF, TENT4B, TEP1, TERF2, TET3, TFAP2A, TFB1M, TFDP1, TGFA, TGFB1, TGFBR3, TGIF2, TGOLN2, THAP6, THOC2, THRA, THRAP3, TIMM13, TIMM8A, TKT, TKTL1, TLE4, TLK1, TLL1, TM4SF1, TM7SF3, TM9SF2, TM9SF3, TMC7, TMED2, TMEM100, TMEM109, TMEM119, TMEM120B, TMEM135, TMEM138, TMEM161B, TMEM245, TMEM43, TMEM50A, TMEM63B, TMEM69, TMEM92, TNFRSF10B, TNFSF9, TNPO3, TNRC6A, TNRC6B, TOB2, TOMM5, TP53, TPD52, TPM2, TPM3, TPRG1L, TRA2A, TRA2B, TRAF3IP2, TRAK1, TRAM1, TRAPPC1, TRAPPC10, TRAPPC14, TRAPPC3L, TRIM14, TRIM23, TRIM29, TRIM35, TRIM72, TRMT9B, TRPM3, TRUB2, TSC22D2, TSPAN11, TSPAN3, TSPYL1, TTC1, TTC19, TTLL5, TUBB, TUBB2A, TUBB4A, TWF1, TXLNA, TXNDC5, TXNIP, TXNRD3, U2SURP, UACA, UBE2D2, UBE2D3, UBE2H, UBE2I, UBE2NL, UBE2Q1, UBE2Q2, UBE2V1, UBE3B, UBE3C, UBE4A, UBN1, UBN2, UBR3, UBXN1, UBXN4, UGT2B4, ULK2, UQCRC1, URB2, USH1G, USP15, USP3, USP31, USP37, USP42, USP48, USP53, UTP15, UVSSA, UXT, VAPA, VASH1, VAV2, VCF1, VCL, VDAC2, VEGFA, VIM, VIPR1, VOPP1, VPS13A, VPS26C, VPS33A, VPS33B, VPS35, VPS41, VPS4A, VSIR, WAC, WDFY2, WDR13, WDR5, WDR82, WEE1, WIPI2, WNK3, WNT7B, WT1, XKR7, XKR9, XPO1, XPR1, XTBD1, YIPF6, YRDC, YTHDC1, YTHDC2, YWHAH, YWHAQ, ZBTB10, ZBTB16, ZBTB33, ZBTB34, ZBTB39, ZBTB5, ZC2HC1C, ZC3H12C, ZCCHC14, ZCCHC24, ZCCHC3, ZCRB1, ZDHHC16, ZDHHC20, ZEB2, ZFAND5, ZFHX4, ZFP28, ZFP36L1, ZMAT3, ZMPSTE24, ZMYND8, ZNF146, ZNF200, ZNF217, ZNF264, ZNF267, ZNF275, ZNF284, ZNF367, ZNF391, ZNF449, ZNF460, ZNF506, ZNF507, ZNF543, ZNF582, ZNF585B, ZNF620, ZNF622, ZNF668, ZNF682, ZNF687, ZNF691, ZNF704, ZNF780B, ZNF829, ZNF844, ZNF878, ZNF91, ZNRF1, ZNRF2, ZNRF3, ZSCAN29, ZXDB

Column: 40659_2025_641_MOESM5_ESM.xlsx-S18_TG_Set_3_Down_1-Table_S18_Target_genes_derived_from_Mienturnet_database_for_DA_miRNAs_derived_from_set_3_down; 40659_2025_641_MOESM5_ESM.xlsx-S18_TG_Set_3_Down_1-Unnamed_7
Genes (108): ALDOA, ANAPC16, AR, ARHGAP35, ARSK, ATG13, CASKIN1, CASTOR2, CCBE1, CDK12, CLU, CS, CSDC2, CSNK1G2, DCXR, DEFB105A, DEFB105B, DOT1L, EFHC2, EIF4EBP1, EMP1, ESF1, ESPL1, FBLIM1, FKBP5, GABRB2, GALNT2, GATAD2A, GLCCI1, GPR156, GRK2, GRWD1, HACD4, HAND2, HBP1, HIRIP3, HMOX1, IMMP2L, ING5, INTS3, IREB2, JOSD1, KIF6, KLHL23, KRTAP19-1, METTL14, MON1B, NCBP3, NCOR2, NEGR1, NEURL4, NFAT5, NFIC, NIBAN2, NUAK2, OTUD5, PATZ1, PEG10, PIP4K2A, PLEC, PLEKHG5, PNMA8B, POLG, PTPN14, RAB5B, RASSF2, RELCH, RIMBP3C, RPL28, RSL1D1, RTN3, SAMD5, SDR9C7, SERBP1, SETD5, SETDB1, SGSM2, SIGLEC9, SLC25A37, SLC7A5, SMARCAD1, SOCS7, SPC24, SRF, SSBP2, TBL2, TFAP4, TFPI, TIMM10B, TMEM214, TMEM67, TMOD2, TRAPPC2, TRIM65, TRIM67, TRIM72, TRIOBP, TSNARE1, TUBB, TUBB2A, TXNIP, UBE2S, ZBTB7A, ZDHHC9, ZFP62, ZNF619, ZNF69, ZSCAN29

Column: 40659_2025_641_MOESM5_ESM.xlsx-S18_TG_Set_3_Down_1-Unnamed_3
Genes (107): ALDOA, ANAPC16, AREG, ARHGAP35, ARSK, ATG13, CASKIN1, CASTOR2, CCBE1, CDK12, CLU, CS, CSDC2, CSNK1G2, DCXR, DEFB105A, DEFB105B, DOT1L, EFHC2, EIF4EBP1, EMP1, ESF1, ESPL1, FBLIM1, FKBP5, GABRB2, GALNT2, GATAD2A, GLCCI1, GPR156, GRK2, GRWD1, HACD4, HAND2, HBP1, HIRIP3, HMOX1, IMMP2L, ING5, INTS3, IREB2, JOSD1, KIF6, KLHL23, KRTAP19-1, METTL14, MON1B, NCBP3, NCOR2, NEGR1, NEURL4, NFAT5, NIBAN2, NUAK2, OTUD5, PATZ1, PEG10, PIP4K2A, PLEC, PNMA8B, POLGARF, PTPN14, RAB5B, RASSF2, RELCH, RIMBP3C, RPL28, RSL1D1, RTN3, SAMD5, SDR9C7, SERBP1, SETD5, SETDB1, SGSM2, SIGLEC9, SLC25A37, SLC7A5, SMARCAD1, SMIM44, SOCS4, SPC24, SRF, SSBP2, TBL2, TFAP4, TFPI, TIMM10B, TMEM214, TMEM67, TMOD2, TNFRSF25, TRAPPC2, TRIM65, TRIM67, TRIM72, TRIOBP, TSNARE1, TUBB2A, TXNIP, UBE2S, ZBTB7A, ZDHHC9, ZFP62, ZNF619, ZNF69, ZSCAN29
